Paper: PMC7561492 (part 1 of 3)
Source: Rummagene, which extracts columns of genes from supplementary tables. Genes are given as human symbols even where the study used another organism, and not in the table's order.

Column: mmc2.xlsx-WT_UT_UD_24_vs_WT_UT_ENDO_24-gene_id
Caption: As expected, vast changes in gene expression accompanied endoderm differentiation (Figure 4B and **Table S1**)  Table S1. Differentially Expressed Genes, Related to Figure 4
Genes (1186): A1BG AASS ABCA7 ABCD1 ABHD12B ABR ACADSB ACAP1 ACKR3 ACP5 ACTA1 ADA2 ADAM19 ADAMTS12 ADAMTS19 ADAMTS3 ADAP1 ADCY5 ADCY9 ADCYAP1R1 ADM ADPGK ADRA2C AIG1 AJAP1 AK1 AK4 AK5 AKAP7 ALDH3A2 ALPK1 AMIGO2 AMOTL2 ANK1 ANK3 ANKHD1-EIF4EBP3 ANKRA2 ANKRD13B ANKRD33B ANO5 ANOS1 ANXA1 AP1S2 AP1S3 AP3M2 APOBEC3C AR ARAP3 ARFGEF3 ARHGAP10 ARHGAP18 ARHGAP22 ARHGAP23 ARHGAP26 ARHGAP28 ARHGAP33 ARHGAP4 ARHGEF10L ARHGEF19 ARID5A ARL4C ARL6 ARMC7 ARMCX1 ARRDC3 ARTN ASH1L ATCAY ATP1A3 ATP1B2 ATP2A3 ATP8B1 AXIN2 AXL B3GALT1 B4GALNT3 B4GALT4 BACE1 BAHCC1 BAIAP2L2 BAMBI BBC3 BCAM BCAR3 BCAS4 BCL2L1 BCL3 BEND4 BHLHE40 BICD1 BICDL2 BLACAT1 BMERB1 BNC2 BSPRY BST2 BTG2 BTN2A2 C12orf56 C13orf42 C19orf84 C1QTNF4 C1orf115 C1orf21 C1orf210 CA11 CA12 CA13 CA14 CA2 CA8 CABP1 CABYR CACHD1 CACNA2D2 CACNG4 CACNG7 CADPS CALB1 CAMK2N1 CAMKK1 CAMKK2 CAMKV CANT1 CARD11 CAVIN1 CAVIN3 CBLC CBLN1 CBR3 CBS CCDC136 CCDC28B CCDC33 CCDC80 CCDC88B CCL2 CCN1 CCND3 CCSAP CD24 CD74 CD82 CD83 CDC42EP5 CDC50B CDCA7L CDH11 CDH2 CDH23 CDH6 CDK14 CDK18 CDK6 CDR2L CEBPZOS CELSR2 CEMIP2 CEP55 CER1 CERS1 CERS4 CGN CGNL1 CHAC1 CHML CHMP4C CHRDL1 CHST15 CHST4 CHST7 CHST9 CIART CIMAP3 CIPC CKLF CKMT1A CLDN11 CLDN4 CLIP3 CLU CMAS CNIH3 CNKSR3 CNMD CNN1 CNTFR COCH COL13A1 COL16A1 COL1A1 COL1A2 COL25A1 COL5A1 COL6A1 COL6A2 COL9A2 COLEC12 COMMD8 COQ8A CORO1A COX7A1 CPD CPNE8 CPT1B CPT1C CPXM1 CR1L CRACD CRACR2B CREB3L1 CRIM1 CRIP3 CRIPTO CRYBG1 CRYBG2 CRYGD CRYM CSRP1 CTDSP1 CTHRC1 CTNNA3 CTNS CTSF CTTNBP2 CXCL12 CYBRD1 CYGB CYLD CYP1B1 CYP2S1 DAB1 DACT1 DBNDD2 DCBLD1 DCLK1 DDB2 DDIT4 DDX25 DFFB DGKA DGLUCY DHRS2 DHRS3 DHRS7B DIAPH2 DIDO1 DIXDC1 DKK1 DLC1 DLG2 DLG4 DLGAP1 DLL1 DLL3 DMPK DMTN DMXL1 DNAJB5 DNAJB9 DND1 DNMBP DNMT3B DOCK11 DOCK2 DOK3 DOK4 DPF1 DPPA2 DPPA4 DPY19L1 DPYSL2 DPYSL3 DPYSL5 DRD4 DTX2 DUSP16 DUSP6 DYDC2 DYRK3 DYSF EDIL3 EDNRB EEF1AKMT1 EEF2K EFHD1 EFNA3 EFNA4 EFNA5 EFNB2 EGFLAM EHBP1L1 EIF2AK4 EIF3K EIF4A2 ELAVL2 EMILIN1 EMILIN2 EMILIN3 ENC1 ENGASE ENHO ENO2 ENPP5 EOGT EPAS1 EPB41L4B EPHA2 EPHA4 EPHB3 EPHB6 EPOP EPS8L1 EPS8L2 ERBB2 ERFE ERVH48-1 ETV1 EZR F3 FA2H FAAH FAAH2 FABP3 FABP5 FADS1 FAM110A FAM110B FAM111A FAM114A1 FAM124A FAM131B FAM13B FAM149A FAM171B FAM221A FAM222A FAR2 FASN FBLL1 FBN2 FBP1 FBRS FBXO2 FBXO27 FBXW7 FCGRT FCHO1 FCHSD1 FERMT1 FES FEZ1 FEZF1 FGD4 FGF19 FGF4 FGF8 FGFBP3 FGFR2 FHIP1A FHL1 FIBCD1 FIGN FKBP14 FKBP9 FLRT2 FLT1 FMNL1 FNDC4 FOS FOXC1 FOXD3 FOXL2NB FOXN3 FOXO4 FRMD4A FRMD5 FRS2 FSD1 FST FXYD1 FXYD5 FXYD6 FXYD7 FYCO1 FZD5 GABBR1 GABRA5 GABRP GABRQ GADD45A GADD45B GAL3ST1 GAL3ST3 GALNT13 GALNT3 GAS1 GAS6 GATA3 GATM GBX2 GCH1 GCNT1 GCNT2 GDF15 GDF3 GFPT2 GLB1L3 GLCCI1 GLI1 GLI3 GLIPR1L1 GLIPR2 GLRX GLS2 GMPPB GNA14 GNAL GNAO1 GNG11 GNG12 GNG2 GNG4 GNG7 GPCPD1 GPM6B GPR160 GPR176 GPRASP2 GPRC5C GPSM3 GRAMD2B GRB7 GRIK4 GRIK5 GRIN2D GRTP1 GSDMD GSDME GSTO1 GXYLT1 HAPLN1 HAPLN3 HAS2 HBEGF HBP1 HBQ1 HCN1 HECW1 HEG1 HELZ2 HES1 HGSNAT HHLA1 HK1 HMOX1 HPGD HRH3 HS1BP3 HSD11B2 HSPB1 HSPB8 HTR7 HVCN1 ICA1 ID1 ID2 ID3 ID4 IER3 IER5 IER5L IFI35 IFNLR1 IFRD1 IGDCC4 IGF2R IGFBPL1 IGLON5 IGSF1 IGSF21 IGSF9B IL17RC IL17RD IL27RA IL32 IL6ST INAFM2 ING4 INKA2 INPP5D INPP5J INSYN1 IQGAP2 IQSEC2 IRX1 ISG15 ISLR2 ISOC1 ITGA2B ITGA5 ITGA6 ITLN2 ITPK1 ITPR2 ITPRID2 ITPRIP ITPRIPL2 JADE1 JARID2 JMJD1C JOSD2 KALRN KAT7 KAZALD1 KAZN KBTBD7 KBTBD8 KCNG1 KCNH2 KCNJ11 KCNK1 KCNK5 KCNN1 KCNN2 KCNS3 KCTD13 KCTD17 KCTD2 KDM4A KDM4C KDM6B KHK KIAA1217 KIF21B KIF7 KIFC2 KIFC3 KITLG KIZ KLF5 KLHL24 KLHL4 KLHL7 KLK8 KLKB1 KMT5C KNDC1 LAD1 LAMB1 LAMC3 LCK LCMT2 LDLRAD4 LEFTY1 LEFTY2 LEMD1 LGALS3BP LGI2 LGR4 LHPP LIMA1 LINGO1 LIPE LMCD1 LMNTD2 LMO4 LNX1 LOXL2 LPCAT1 LPCAT4 LRATD2 LRIG1 LRIG3 LRRN1 LRRN2 LRRTM4 LYPD1 MACROH2A2 MAD2L2 MAEL MAML3 MAN1A1 MANEAL MAP2K6 MAP3K3 MAP3K8 MAPK13 MAPK7 MAPT MBOAT1 MBP MCF2L MCF2L2 MCOLN1 MCTP1 MECOM MED17 MEGF10 MEIS3 MELTF MERTK MET METTL1 MFAP4 MFGE8 MGST2 MID1 MIDEAS MINDY1 MIXL1 MKRN1 MLPH MME MMP11 MMP24 MMP9 MOB3B MPP1 MPP3 MPZL1 MRS2 MSC MT1E MT1F MT1G MT1H MT1M MT1X MT2A MTA3 MTMR11 MTMR8 MTSS2 MTUS1 MXRA8 MYCN MYH14 MYLIP MYO15B MYO5A MYORG MYSM1 N4BP3 NAGS NANOG NANOGP8 NAP1L2 NAP1L3 NAV2 NBPF1 NBPF15 NDRG4 NDUFAF7 NECAP2 NECTIN1 NECTIN3 NEU1 NFIC NHLH2 NHLRC3 NIPA1 NIPA2 NIPAL3 NKAIN4 NKD1 NKX1-2 NLGN1 NLGN3 NLGN4X NMI NODAL NOL4L NOS3 NOTUM NOVA1 NPC1 NPY NR5A2 NRBP2 NRIP1 NRP1 NRP2 NSUN7 NTM NTN1 NTNG1 NTRK3 NXN NYNRIN OAZ2 OBSCN ODC1 ODF2 OTX2 P2RY1 P3H2 PABPC4L PACSIN1 PAFAH2 PAIP2B PALLD PALM PANX2 PAQR8 PARD6A PARM1 PARP14 PBX1 PCDH10 PCGF1 PCLAF PCOLCE PCSK1 PCSK4 PCSK5 PCSK6 PCSK9 PDCD4 PDE3B PDE4A PDE6G PDGFA PDGFB PDK1 PDK2 PDP1 PDPN PDZD4 PELI2 PGGHG PGPEP1 PHC1 PHETA2 PHF19 PHF21A PIANP PIEZO1 PIF1 PIGH PIK3CB PIK3CD PIK3R5 PIM2 PIP4K2A PIP4P2 PIP5K1B PIP5KL1 PIPOX PITX2 PIWIL2 PKDCC PKIA PKNOX1 PKP3 PLA2G3 PLAAT1 PLAAT3 PLAAT5 PLAT PLAU PLCB1 PLCB2 PLCG2 PLCXD1 PLEKHA2 PLEKHA4 PLEKHA7 PLEKHG4 PLEKHG5 PLP1 PLPP2 PLPP3 PLSCR1 PMEL PNMA8A PNPLA5 PODXL POLI POLR3G POMC POMT2 PORCN PPFIBP1 PPFIBP2 PPM1B PPM1H PPP1R13L PPP1R16A PPP1R16B PPP1R1B PPP2R2B PPP2R5B PPP3CA PRDM14 PRELID3A PREX1 PREX2 PRKAR2B PRKCA PRKCG PRKCH PRKD1 PROB1 PRODH PROSER2 PRR22 PRR36 PRRT2 PRRX2 PRSS8 PSMD9 PTAR1 PTCHD1 PTGR3 PTK7 PTN PTP4A3 PTPN21 PTPRZ1 PTTG1 RAB17 RAB25 RAB3A RAB3B RAB40B RAB42 RAB6B RABGAP1L RALB RALGDS RAP1GAP2 RARG RARRES2 RASGEF1B RASGRF2 RASGRP2 RASIP1 RASL10A RASL11B RASL12 RASSF4 RBBP7 RBM47 RBP1 RBPJ RBPMS RDX RELL2 RENBP RGMA RGS14 RGS16 RGS17 RGS3 RGS5 RGS9 RHEBL1 RHOBTB1 RHPN1 RIC8B RIMS3 RINL RIOK3 RIPOR1 RMI2 RMND5B RND2 RND3 RNF125 RNF24 RNF43 ROR1 ROR2 RPL39L RRAGB RRAGD RRM2B RTN4RL2 RUBCNL RUNDC3A RUNX1T1 RWDD2B RYR2 RYR3 S100A4 S100A6 S100PBP SACK1H SALL2 SAMD10 SAMD11 SAMHD1 SAP25 SCARA3 SCARF2 SCGB3A2 SCRN2 SDC2 SDC4 SEC24D SELENBP1 SELENOV SEMA3A SEMA3B SEMA3C SEMA4D SEMA4G SEMA5B SEMA6A SEMA6B SEMA6C SEPHS1 SEPTIN3 SEPTIN4 SEPTIN5 SERPINB9 SERPINE2 SERPINF1 SERPING1 SERTAD2 SETD7 SFRP1 SFRP2 SGK1 SH2D2A SHANK2 SHB SHC3 SHFL SHISA9 SHISAL2B SHROOM3 SIPA1L2 SIX2 SIX3 SKAP2 SLAIN1 SLC12A2 SLC12A5 SLC15A3 SLC16A10 SLC16A12 SLC16A13 SLC17A5 SLC17A9 SLC1A3 SLC22A23 SLC29A1 SLC29A3 SLC2A3 SLC35F5 SLC35F6 SLC37A1 SLC38A2 SLC39A8 SLC47A1 SLC4A3 SLC6A9 SLC7A3 SLC7A5 SLCO2A1 SLCO4C1 SLFN12 SLFN13 SLIT2 SMAD6 SMARCA2 SMIM14 SMIM24 SMN2 SMYD2 SNAI1 SNAI3 SNCB SNTB1 SNTG2 SNX18 SNX21 SOCS1 SORL1 SOWAHC SOX13 SOX2 SOX3 SP110 SP5 SPATA2L SPATS2L SPEG SPMIP5 SPP1 SPR SPRY1 SRRM3 SSBP2 ST14 ST3GAL1 ST6GAL2 ST6GALNAC6 STAC STAG3 STAM2 STAP2 STAT5B STC2 STEAP2 STIL STX1B STXBP1 STYK1 SUFU SULF2 SYDE1 SYK SYNGR1 SYT1 SYT17 SYT3 SYT6 TAP1 TAP2 TAPBP TBC1D23 TBL2 TBX3 TBXT TCEAL2 TCF7 TCF7L1 TCF7L2 TCHP TDRP TENM4 TENT5A TENT5B TEP1 TERF1 TESC TFAP2C TFDP2 TFE3 TFPI TGFB1 TGFBR2 TGIF2 THBS2 THTPA THY1 TIMP4 TIPARP TJP3 TLCD3B TLE1 TLE2 TLE7 TLN2 TMC4 TMEM108 TMEM132B TMEM154 TMEM177 TMEM191B TMEM191C TMEM200B TMEM222 TMEM240 TMEM41B TMEM47 TMEM92 TMEM97 TNFAIP2 TNFRSF10D TNFRSF8 TNNI3 TNS3 TOE1 TOMM40L TOX2 TOX3 TP53INP2 TPGS1 TPM1 TPST2 TRAF5 TRDN TRERF1 TRIB2 TRIM2 TRIM21 TRIM22 TRIM36 TRIM46 TRIM56 TRIM6 TRIM71 TRIML2 TRIP10 TRIP4 TRMO TSKU TSPAN18 TSPAN2 TSPAN7 TSPO TST TTC12 TTC39A TTC39C TTC9 TTLL7 TTYH1 TUBB2B TUBB4A TUSC1 TXNIP UBALD2 UBE2H UBE2L6 UGT8 UNC13D UNC5B USO1 USP18 USP2 USP28 USP3 USP32 USP35 USP44 USP51 UTF1 VAMP5 VAMP8 VANGL1 VASH2 VAT1L VENTX VEPH1 VGF VPS36 VPS37D VSNL1 VWA5A VWCE WDR86 WFDC2 WIPF1 WLS WNT3 WNT5A WNT5B WWOX ZBTB10 ZBTB12 ZBTB3 ZBTB44 ZDHHC22 ZFHX3 ZFR2 ZKSCAN2 ZMYND8 ZNF180 ZNF219 ZNF229 ZNF329 ZNF350 ZNF395 ZNF398 ZNF462 ZNF468 ZNF488 ZNF578 ZNF629 ZNF641 ZNF701 ZNF770 ZNF775 ZNF800 ZNF808 ZNF81 ZNF823 ZNF860 ZSWIM5 ZSWIM6 ZXDB

Column: mmc2.xlsx-WT_UT_UD_24_vs_WT_UT_ENDO_24-gene
Caption: As expected, vast changes in gene expression accompanied endoderm differentiation (Figure 4B and **Table S1**)  Table S1. Differentially Expressed Genes, Related to Figure 4
Genes (1185): A1BG AASS ABCA7 ABCD1 ABHD12B ABR ACADSB ACAP1 ACKR3 ACP5 ACTA1 ADA2 ADAM19 ADAMTS12 ADAMTS19 ADAMTS3 ADAP1 ADCY5 ADCY9 ADCYAP1R1 ADM ADPGK ADRA2C AIG1 AJAP1 AK1 AK4 AK5 AKAP7 ALDH3A2 ALPK1 AMIGO2 AMOTL2 ANK1 ANK3 ANKHD1-EIF4EBP3 ANKRA2 ANKRD13B ANKRD33B ANO5 ANOS1 ANXA1 AP1S2 AP1S3 AP3M2 APOBEC3C AR ARAP3 ARFGEF3 ARHGAP10 ARHGAP18 ARHGAP22 ARHGAP23 ARHGAP26 ARHGAP28 ARHGAP33 ARHGAP4 ARHGAP42 ARHGEF10L ARHGEF19 ARID5A ARL4C ARL6 ARMC7 ARMCX1 ARRDC3 ARTN ASH1L ATCAY ATP1A3 ATP1B2 ATP2A3 ATP8B1 AXIN2 AXL B3GALT1 B4GALNT3 B4GALT4 BACE1 BAHCC1 BAIAP2L2 BAMBI BBC3 BCAM BCAR3 BCAS4 BCL2L1 BCL3 BEND4 BHLHE40 BICD1 BICDL2 BLACAT1 BMERB1 BNC2 BSPRY BST2 BTG2 BTN2A2 C12orf56 C13orf42 C19orf84 C1QTNF4 C1orf115 C1orf21 C1orf210 CA11 CA12 CA13 CA14 CA2 CA8 CABP1 CABYR CACHD1 CACNA2D2 CACNG4 CACNG7 CADPS CALB1 CAMK2N1 CAMKK1 CAMKK2 CAMKV CANT1 CARD11 CAVIN1 CAVIN3 CBLC CBLN1 CBR3 CBS CCDC136 CCDC28B CCDC33 CCDC80 CCDC88B CCL2 CCN1 CCND3 CCSAP CD24 CD74 CD82 CD83 CDC42EP5 CDC50B CDCA7L CDH11 CDH2 CDH23 CDH6 CDK14 CDK18 CDK6 CDR2L CEBPZOS CELSR2 CEMIP2 CEP55 CER1 CERS4 CGN CGNL1 CHAC1 CHML CHMP4C CHRDL1 CHST15 CHST4 CHST7 CHST9 CIART CIMAP3 CIPC CKLF CKMT1A CLDN11 CLDN4 CLIP3 CLU CMAS CNIH3 CNKSR3 CNMD CNN1 CNTFR COCH COL13A1 COL16A1 COL1A1 COL1A2 COL25A1 COL5A1 COL6A1 COL6A2 COL9A2 COLEC12 COMMD8 COQ8A CORO1A COX7A1 CPD CPNE8 CPT1B CPT1C CPXM1 CR1L CRACD CRACR2B CREB3L1 CRIM1 CRIP3 CRIPTO CRYBG1 CRYBG2 CRYGD CRYM CSRP1 CTDSP1 CTHRC1 CTNNA3 CTNS CTSF CTTNBP2 CXCL12 CYBRD1 CYGB CYLD CYP1B1 CYP2S1 DAB1 DACT1 DBNDD2 DCBLD1 DCLK1 DDB2 DDIT4 DDX25 DFFB DGKA DGLUCY DHRS2 DHRS3 DHRS7B DIAPH2 DIDO1 DIXDC1 DKK1 DLC1 DLG2 DLG4 DLGAP1 DLL1 DLL3 DMPK DMTN DMXL1 DNAJB5 DNAJB9 DND1 DNMBP DNMT3B DOCK11 DOCK2 DOK3 DOK4 DPF1 DPPA2 DPPA4 DPY19L1 DPYSL2 DPYSL3 DPYSL5 DRD4 DTX2 DUSP16 DUSP6 DYDC2 DYRK3 DYSF EDIL3 EDNRB EEF1AKMT1 EEF2K EFHD1 EFNA3 EFNA4 EFNA5 EFNB2 EGFLAM EHBP1L1 EIF2AK4 EIF3K EIF4A2 ELAVL2 EMILIN1 EMILIN2 EMILIN3 ENC1 ENGASE ENHO ENO2 ENPP5 EOGT EPAS1 EPB41L4B EPHA2 EPHA4 EPHB3 EPHB6 EPOP EPS8L1 EPS8L2 ERBB2 ERFE ERVH48-1 ETV1 EZR F3 FA2H FAAH FAAH2 FABP3 FABP5 FADS1 FAM110A FAM110B FAM111A FAM114A1 FAM124A FAM131B FAM13B FAM149A FAM171B FAM221A FAM222A FAR2 FASN FBLL1 FBN2 FBP1 FBRS FBXO2 FBXO27 FBXW7 FCGRT FCHO1 FCHSD1 FERMT1 FES FEZ1 FEZF1 FGD4 FGF19 FGF4 FGF8 FGFBP3 FGFR2 FHIP1A FHL1 FIBCD1 FIGN FKBP14 FKBP9 FLRT2 FLT1 FMNL1 FNDC4 FOS FOXC1 FOXD3 FOXL2NB FOXN3 FOXO4 FRMD4A FRMD5 FRS2 FSD1 FST FXYD1 FXYD5 FXYD6 FXYD7 FYCO1 FZD5 GABBR1 GABRA5 GABRP GABRQ GADD45A GADD45B GAL3ST1 GAL3ST3 GALNT13 GALNT3 GAS1 GAS6 GATA3 GATM GBX2 GCH1 GCNT1 GCNT2 GDF1 GDF15 GDF3 GFPT2 GLB1L3 GLCCI1 GLI1 GLI3 GLIPR1L1 GLIPR2 GLRX GLS2 GMPPB GNA14 GNAL GNAO1 GNG11 GNG12 GNG2 GNG4 GNG7 GPCPD1 GPM6B GPR160 GPR176 GPRASP2 GPRC5C GPSM3 GRAMD2B GRB7 GRIK4 GRIK5 GRIN2D GRTP1 GSDMD GSDME GSTO1 GXYLT1 HAPLN1 HAPLN3 HAS2 HBEGF HBP1 HBQ1 HCN1 HECW1 HEG1 HELZ2 HES1 HGSNAT HHLA1 HK1 HMOX1 HPGD HRH3 HS1BP3 HSD11B2 HSPB1 HSPB8 HTR7 HVCN1 ICA1 ID1 ID2 ID3 ID4 IER3 IER5 IER5L IFI35 IFNLR1 IFRD1 IGDCC4 IGF2R IGFBPL1 IGLON5 IGSF1 IGSF21 IGSF9B IL17RC IL17RD IL27RA IL32 IL6ST INAFM2 ING4 INKA2 INPP5D INPP5J INSYN1 IQGAP2 IQSEC2 IRX1 ISG15 ISLR2 ISOC1 ITGA2B ITGA5 ITGA6 ITLN2 ITPK1 ITPR2 ITPRID2 ITPRIP ITPRIPL2 JADE1 JARID2 JMJD1C JOSD2 KALRN KAT7 KAZALD1 KAZN KBTBD7 KBTBD8 KCNG1 KCNH2 KCNJ11 KCNK1 KCNK5 KCNN1 KCNN2 KCNS3 KCTD13 KCTD17 KCTD2 KDM4A KDM4C KDM6B KHK KIAA1217 KIF21B KIF7 KIFC2 KIFC3 KITLG KIZ KLF5 KLHL24 KLHL4 KLHL7 KLK8 KLKB1 KMT5C KNDC1 LAD1 LAMB1 LAMC3 LCK LCMT2 LDLRAD4 LEFTY1 LEFTY2 LEMD1 LGALS3BP LGI2 LGR4 LHPP LIMA1 LINGO1 LIPE LMCD1 LMNTD2 LMO4 LNX1 LOXL2 LPCAT1 LPCAT4 LRATD2 LRIG1 LRIG3 LRRN1 LRRN2 LRRTM4 LYPD1 MACROH2A2 MAD2L2 MAEL MAML3 MAN1A1 MANEAL MAP2K6 MAP3K3 MAP3K8 MAPK13 MAPK7 MAPT MBOAT1 MBP MCF2L MCF2L2 MCOLN1 MCTP1 MECOM MED17 MEGF10 MEIS3 MELTF MERTK MET METTL1 MFAP4 MFGE8 MGST2 MID1 MIDEAS MINDY1 MIXL1 MKRN1 MLPH MME MMP11 MMP24 MMP9 MOB3B MPP1 MPP3 MPZL1 MRS2 MSC MT1E MT1F MT1G MT1H MT1M MT1X MT2A MTA3 MTMR11 MTMR8 MTSS2 MTUS1 MXRA8 MYCN MYH14 MYLIP MYO15B MYO5A MYORG MYSM1 N4BP3 NAGS NANOG NANOGP8 NAP1L2 NAP1L3 NAV2 NBPF1 NBPF15 NDRG4 NDUFAF7 NECAP2 NECTIN1 NECTIN3 NEU1 NFIC NHLH2 NHLRC3 NIPA1 NIPA2 NIPAL3 NKAIN4 NKD1 NKX1-2 NLGN1 NLGN3 NLGN4X NMI NODAL NOL4L NOS3 NOTUM NOVA1 NPC1 NPEPL1 NPY NR5A2 NRBP2 NRIP1 NRP1 NRP2 NSUN7 NTM NTN1 NTNG1 NTRK3 NXN NYNRIN OAZ2 OBSCN ODC1 ODF2 OTX2 P2RY1 P3H2 PABPC4L PACSIN1 PAFAH2 PAIP2B PALLD PALM PANX2 PAQR8 PARD6A PARM1 PARP14 PBX1 PCDH10 PCGF1 PCLAF PCOLCE PCSK1 PCSK4 PCSK5 PCSK6 PCSK9 PDCD4 PDE3B PDE4A PDE6G PDGFA PDGFB PDK1 PDK2 PDP1 PDPN PDZD4 PELI2 PGGHG PGPEP1 PHC1 PHETA2 PHF19 PHF21A PIANP PIEZO1 PIF1 PIGH PIK3CB PIK3CD PIK3R5 PIM2 PIP4K2A PIP4P2 PIP5K1B PIP5KL1 PIPOX PITX2 PIWIL2 PKDCC PKIA PKNOX1 PKP3 PLA2G3 PLAAT1 PLAAT3 PLAAT5 PLAT PLAU PLCB1 PLCB2 PLCG2 PLCXD1 PLEKHA2 PLEKHA4 PLEKHA7 PLEKHG4 PLEKHG5 PLP1 PLPP2 PLPP3 PLSCR1 PMEL PNMA8A PNPLA5 PODXL POLI POLR3G POMC POMT2 PORCN PPFIBP1 PPFIBP2 PPM1B PPM1H PPP1R13L PPP1R16A PPP1R16B PPP1R1B PPP2R2B PPP2R5B PPP3CA PRDM14 PRELID3A PREX1 PREX2 PRKAR2B PRKCA PRKCG PRKCH PRKD1 PROB1 PRODH PROSER2 PRR22 PRR36 PRRT2 PRRX2 PRSS8 PSMD9 PTAR1 PTCHD1 PTGR3 PTK7 PTN PTP4A3 PTPN21 PTPRZ1 PTTG1 RAB17 RAB25 RAB3A RAB3B RAB40B RAB42 RAB6B RABGAP1L RALB RALGDS RAP1GAP2 RARG RARRES2 RASGEF1B RASGRF2 RASGRP2 RASIP1 RASL10A RASL11B RASL12 RASSF4 RBBP7 RBM47 RBP1 RBPJ RBPMS RDX RELL2 RENBP RGMA RGS14 RGS16 RGS17 RGS3 RGS5 RGS9 RHEBL1 RHOBTB1 RHPN1 RIC8B RIMS3 RINL RIOK3 RIPOR1 RMI2 RMND5B RND2 RND3 RNF125 RNF24 RNF43 ROR1 ROR2 RPL39L RRAGB RRAGD RRM2B RTN4RL2 RUBCNL RUNDC3A RUNX1T1 RWDD2B RYR2 RYR3 S100A4 S100A6 S100PBP SACK1H SALL2 SAMD10 SAMD11 SAMHD1 SAP25 SCARA3 SCARF2 SCGB3A2 SCRN2 SDC2 SDC4 SEC24D SELENBP1 SELENOV SEMA3A SEMA3B SEMA3C SEMA4D SEMA4G SEMA5B SEMA6A SEMA6B SEMA6C SEPHS1 SERPINB9 SERPINE2 SERPINF1 SERPING1 SERTAD2 SETD7 SFRP1 SFRP2 SGK1 SH2D2A SHANK2 SHB SHC3 SHFL SHISA9 SHISAL2B SHROOM3 SIPA1L2 SIX2 SIX3 SKAP2 SLAIN1 SLC12A2 SLC12A5 SLC15A3 SLC16A10 SLC16A12 SLC16A13 SLC17A5 SLC17A9 SLC1A3 SLC22A23 SLC29A1 SLC29A3 SLC2A3 SLC35F5 SLC35F6 SLC37A1 SLC38A2 SLC39A8 SLC47A1 SLC4A3 SLC6A9 SLC7A3 SLC7A5 SLCO2A1 SLCO4C1 SLFN12 SLFN13 SLIT2 SMAD6 SMARCA2 SMIM14 SMIM24 SMN1 SMYD2 SNAI1 SNAI3 SNCB SNTB1 SNTG2 SNX18 SNX21 SOCS1 SORL1 SOWAHC SOX13 SOX2 SOX3 SP110 SP5 SPATA2L SPATS2L SPEG SPMIP5 SPP1 SPR SPRY1 SRRM3 SSBP2 ST14 ST3GAL1 ST6GAL2 ST6GALNAC6 STAC STAG3 STAM2 STAP2 STAT5B STC2 STEAP2 STIL STX1B STXBP1 STYK1 SUFU SULF2 SYDE1 SYK SYNGR1 SYT1 SYT17 SYT3 SYT6 TAP1 TAP2 TAPBP TBC1D23 TBL2 TBX3 TBXT TCEAL2 TCF7 TCF7L1 TCF7L2 TCHP TDRP TENM4 TENT5A TENT5B TEP1 TERF1 TESC TFAP2C TFDP2 TFE3 TFPI TGFB1 TGFBR2 TGIF2 THBS2 THTPA THY1 TIMP4 TIPARP TJP3 TLCD3B TLE1 TLE2 TLE7 TLN2 TMC4 TMEM108 TMEM132B TMEM154 TMEM177 TMEM191B TMEM191C TMEM200B TMEM222 TMEM240 TMEM41B TMEM47 TMEM92 TMEM97 TNFAIP2 TNFRSF10D TNFRSF8 TNNI3 TNS3 TOE1 TOMM40L TOX2 TOX3 TP53INP2 TPGS1 TPM1 TPST2 TRAF5 TRDN TRERF1 TRIB2 TRIM2 TRIM21 TRIM22 TRIM36 TRIM46 TRIM56 TRIM6 TRIM71 TRIML2 TRIP10 TRIP4 TRMO TSKU TSPAN18 TSPAN2 TSPAN7 TSPO TST TTC12 TTC39A TTC39C TTC9 TTLL7 TTYH1 TUBB2B TUBB4A TUSC1 TXNIP UBALD2 UBE2H UBE2L6 UGT8 UNC13D UNC5B USO1 USP18 USP2 USP28 USP3 USP32 USP35 USP44 USP51 UTF1 VAMP5 VAMP8 VANGL1 VASH2 VAT1L VENTX VEPH1 VGF VPS36 VPS37D VSNL1 VWA5A VWCE WDR86 WFDC2 WIPF1 WLS WNT3 WNT5A WNT5B WWOX ZBTB10 ZBTB12 ZBTB3 ZBTB44 ZDHHC22 ZFHX3 ZFR2 ZKSCAN2 ZMYND8 ZNF180 ZNF219 ZNF229 ZNF329 ZNF350 ZNF395 ZNF398 ZNF462 ZNF468 ZNF488 ZNF578 ZNF629 ZNF641 ZNF701 ZNF770 ZNF775 ZNF800 ZNF808 ZNF81 ZNF823 ZNF860 ZSWIM5 ZSWIM6 ZXDB
